Paper: PMC10905729
Gene lists read by software from the paper's tables and supplementary files (Rummagene). Names were converted to human gene symbols, whatever the organism studied; row order is not kept.

Column: ao3c06968.nxml-Table_1-protein_s
Genes (8): FURIN, AGTR2, NRP1, BSG, AGER, HSPA5, TMPRSS2, ACE2
